Paper: PMC9886283 (part 70 of 238)
Gene lists read by software from the paper's tables and supplementary files (Rummagene). Names were converted to human gene symbols, whatever the organism studied; row order is not kept.

Column: Table1.XLSX-target_module_dn_symbol-Unnamed_2
Caption: Click here for additional data file
Genes (1145): AARS1 ABCC10 ABCF1 ABCF3 ABHD3 ABL1 ACADL ACAT2 ACBD3 ACD ACKR4 ACLY ACO2 ACOT9 ACSS3 ACTN3 ACVRL1 ADAM10 ADAM12 ADAP2 ADGRG1 ADH5 ADI1 ADM ADO AGK AGPAT2 AHCY AIDA AJAP1 AKIRIN1 AKR7A2 AKR7A3 AKT1 ALAS1 ALDH4A1 ALDOA AMBRA1 AMD1 AMDHD2 AMIGO2 ANAPC2 ANK1 ANKMY2 ANKRD12 ANO10 ANO2 ANXA2 ANXA4 ANXA7 AP1M2 APP APPBP2 ARFIP2 ARG2 ARHGAP1 ARHGDIB ARHGEF2 ARID3A ARL1 ARNT2 ARPP19 ASB7 ASB8 ASCC3 ASS1 ATAT1 ATF1 ATF5 ATF6 ATG13 ATMIN ATP10B ATP10D ATP11B ATP1B1 ATP1B3 ATP6V0B ATP6V1B2 ATP6V1D ATPAF2 ATRNL1 ATXN1 AURKB AUTS2 AZGP1 B3GALT4 B3GNT3 B4GALT7 B4GAT1 BAD BAG3 BCAS3 BCL7B BECN1 BEND5 BHMT2 BIRC5 BLCAP BLMH BLVRA BMERB1 BNIP3 BNIP3L BPTF BTBD2 BUB1B BUD23 C1GALT1 C2 C2CD5 C3orf18 CACNA1C CACNB3 CALU CAMKV CAMSAP2 CAND1 CANT1 CAPN15 CAPN2 CAPNS1 CARD14 CARF CARS1 CASC3 CASP7 CAST CAT CAV1 CBFA2T3 CBR1 CBX3 CCDC59 CCDC68 CCDC85B CCDC86 CCN1 CCNA2 CCNB1 CCNB2 CCND1 CCR4 CCRL2 CCT5 CCT7 CD163 CD1D CD300A CD320 CD44 CD86 CDC20 CDC25A CDC25B CDC34 CDC37 CDCA3 CDCA4 CDH11 CDK1 CDK19 CDK4 CDK7 CDKN1A CEACAM1 CEBPB CEBPG CEMIP2 CENPF CEP192 CERS4 CES2 CETN3 CFB CFH CHAC1 CHERP CHMP1B CHMP4A CHMP6 CHPF CHPF2 CIAO3 CIAPIN1 CIRBP CISD1 CKAP2 CKAP4 CLCN5 CLCN7 CLDND1 CLEC16A CLIC1 CLIC4 CLSTN1 CLTB CLTC CMKLR1 CNBP CNDP2 CNKSR1 CNOT1 CNOT8 CNOT9 COASY COG2 COG4 COG7 COPB2 COPS4 COPZ2 COQ6 COTL1 COX7B COX8A CPE CPNE3 CRABP2 CREB1 CREBBP CREG1 CRELD2 CREM CRIP2 CRK CRTAP CRYZ CSF1 CSK CSNK1A1 CSNK2A2 CSPP1 CSRNP2 CSRP1 CTDSP1 CTNND1 CTNS CTSL CUEDC1 CWH43 CX3CL1 CYCS CYP7A1 CYTH1 DAG1 DCAF6 DCK DCTD DCTN6 DCUN1D4 DDAH1 DDB2 DDIT4 DDX10 DDX11 DDX47 DECR1 DENND1A DENND1B DEPP1 DERA DFFA DGKA DHODH DHRS7 DIPK1A DLD DLG3 DMAC2 DMAC2L DNAJA3 DNAJB1 DNAJC11 DNAJC15 DNM1L DNM3 DNMT3A DNTTIP2 DPEP2 DPH2 DPP4 DRAP1 DSC2 DUS4L DUSP1 DUSP11 DUSP14 DUSP26 DUSP3 DUSP4 DUSP6 DYM DYNC2H1 DYNLT3 EBNA1BP2 EBP ECH1 EDEM1 EDN1 EDN3 EED EEF1A2 EFCAB14 EFCC1 EFNB1 EGFL7 EGFR EGR4 EHMT2 EIF1AX EIF2B1 EIF4EBP1 EIF5 ELAC2 ELOVL1 ELOVL6 EMC2 EML2 ENDOU ENOPH1 ENOSF1 EPB41L2 EPHA4 EPHA5 EPN3 EPRS1 EPS8 EPS8L1 ERBB2 ERO1A ESM1 ETFB EVI5 EXOSC4 EXT1 EZH2 F10 FBXL6 FBXO2 FBXO21 FBXO7 FCGR2B FDFT1 FDPS FECH FEN1 FFAR3 FGF12 FGFR2 FHL2 FIS1 FKBP1A FKBP3 FKBP4 FLOT1 FLRT2 FLT3LG FN1 FOSL1 FOXF2 FOXJ3 FOXM1 FOXO3 FOXO4 FRMPD1 G3BP1 GADD45A GAL3ST4 GALE GAPVD1 GDF15 GDPD3 GEMIN2 GET1 GFER GFI1 GFPT1 GINS2 GJA1 GLI3 GLOD4 GLRX GMIP GNAI2 GNAS GNB5 GNPDA1 GOLT1B GPATCH2L GPC1 GPD1 GPLD1 GPRASP3 GPT GRAP GRB10 GRB2 GRB7 GRN GSAP GSDMB GSTZ1 GTF2A2 GTF2E2 GTPBP8 GTSE1 H2BC12 H2BC21 HACD3 HADH HBP1 HDAC2 HEBP2 HECTD3 HERPUD1 HGH1 HIF1A HIF3A HK1 HMG20B HMGCR HMGCS1 HMOX1 HNMT HOMER3 HOOK1 HOXA10 HOXA3 HPS1 HPSE2 HSD17B10 HSD17B11 HSD17B2 HSP90AA1 HSPA1A HSPA4 HSPA8 HSPB1 HSPB3 HSPD1 HTATSF1 HYOU1 IARS2 ICMT IDH3G IER3 IFRD2 IFT27 IFT70A IGF1R IGF2R IGFBP3 IKBKE IL10RA IL15RA IL1A IL20RA IL22RA1 IL36R ILK IMPDH2 INPP1 INPP5B INPP5D INSIG1 INSIG2 IQGAP1 IQSEC2 IRF6 ISG20 ITFG1 ITGA10 ITGA7 ITGAE ITGB1 ITGB1BP1 ITGB5 ITGB7 ITPR2 JAG1 JMJD6 JPT1 JUND KAT2B KCMF1 KCNH6 KCNJ4 KCNS3 KCTD5 KDELR2 KDM3A KDM8 KEAP1 KHDC4 KIF11 KIF13B KIF14 KIF20A KIF21B KIF3B KIF4A KIFBP KLF13 KLHDC2 KLHL21 KLK11 KPNA2 KPNA5 LAP3 LBH LBR LCK LDAH LDB1 LFNG LGALS4 LGALS8 LGMN LILRA5 LIN7B LIPA LITAF LMNB2 LMO3 LPGAT1 LRP10 LRP2BP LRPAP1 LRPPRC LRRC59 LSM4 LSM5 LSM6 LTBP1 LY6G6C LYPLA1 MAB21L1 MACF1 MACO1 MADD MAFG MAGI2 MAML1 MAN2B1 MAN2C1 MAP2K3 MAP3K13 MAP4 MAPK1IP1L MAPK9 MAPKAPK2 MAPRE3 MARCKSL1 MAT2A MAU2 MBNL1 MBNL2 MBTPS1 MCM3 MCM6 MCOLN1 MCOLN3 MCUR1 MDM4 MECR MED16 MED21 MED25 MEST METAP1 METTL1 MFSD6 MGAT3 MICALL1 MIF MIS18A MKI67 MKRN2 MLEC MLLT11 MOB1A MPC1 MPC2 MPZL1 MRM3 MRPL12 MRPL17 MRPL19 MRPL2 MRPL42 MRPS12 MRPS16 MRPS2 MRPS7 MSH3 MSH6 MSRA MT1X MTFR1 MTHFD2 MVP MYBL2 MYC MYCBP MYCBP2 MYO10 MYO1F NAAA NCAPD2 NCDN NCF4 NCOA3 NDST1 NDUFC1 NDUFS3 NECAP1 NEIL3 NEK7 NELFA NENF NES NET1 NFE2L2 NFKBIB NHLH2 NID1 NIPSNAP1 NIPSNAP3B NIT1 NMT1 NNT NOC3L NOCT NOLC1 NOP56 NOSIP NPC1 NPDC1 NPEPL1 NPHP4 NPRL3 NPTX2 NR2C1 NR2F6 NR6A1 NRAS NRIP1 NRXN2 NSDHL NSMAF NT5E NUDCD3 NUDT9 NUP133 NUP37 NUP62 NUP85 NUP88 NVL NXPH4 OASL OAZ1 OCEL1 ODC1 OLFML3 OLIG2 OPN3 ORC3 OSBPL10 OSBPL3 OXA1L OXLD1 OXSR1 P4HA2 PAFAH1B1 PAFAH1B3 PAICS PAK4 PAPSS2 PARP1 PARP2 PBLD PBXIP1 PCBD1 PCCB PCLAF PCM1 PCMT1 PCNA PDCD4 PDGFA PDHX PDK1 PDLIM3 PDS5A PEA15 PEG10 PELI1 PFN1 PGAM1 PGAP4 PGBD5 PGM1 PGM3 PGRMC1 PHB2 PHGDH PHYH PIK3C2B PILRA PIN1 PINK1 PIP4K2B PKIA PKIG PLA2G15 PLA2G4A PLAA PLCB3 PLCH1 PLCH2 PLEC PLEKHG6 PLEKHM1 PLEKHO2 PLK1 PLOD3 PLPBP PLS1 PLVAP PLXNB3 PMF1 PMM2 PNP POLD4 POLL POLR1C POLR2D POLR2I POLR2K POLR2L POP4 PPAT PPIA PPIB PPIC PPIE PPP1R26 PPP2R3A PPP2R3C PPP2R5A PPP2R5B PPP2R5E PPP4R2 PPP6R3 PRG4 PRIM1 PRKACA PRKAG2 PRKAR1B PRKCD PRMT5 PRPF4 PRSS23 PRSS8 PRUNE2 PSIP1 PSMB3 PSMB8 PSMD11 PSMD2 PSMD4 PSMD9 PSME1 PSME3 PSMG1 PSRC1 PTBP2 PTBP3 PTK2 PTN PTPN1 PTPN12 PTPRH PTPRK PTPRO PTPRR PTPRU PTTG1 PUF60 PWP1 PXDN PXMP2 PXN PYCR1 PYGO1 QKI RAB11FIP2 RAB11FIP5 RAB27B RAB31 RAB6A RAE1 RALA RAN RANBP10 RAP1GAP RAPGEF4 RAPGEF5 RASA1 RASAL2 RASGRP3 RASSF1 RASSF7 RB1 RB1CC1 RBFOX1 RBKS RBM34 RBM41 RBM6 RBP4 RCAN3 RCBTB2 RCHY1 RDH5 REEP2 RELB RER1 REST RFC2 RFNG RFX3 RFX5 RGCC RGP1 RHBDF2 RHEB RHOA RHOT2 RIMBP2 RIMS3 RLN2 RMC1 RMDN3 RNASE1 RND3 RNF122 RNF208 RNF25 RNH1 RNMT RNPS1 ROBO3 RPA1 RPGR RPIA RPL15 RPL29 RPL36 RPL36AL RPN1 RPS4Y1 RPS6KA1 RPS8 RRAGA RRM2 RRP1B RSL24D1 RTN2 RTN4 RTRAF RUFY1 RUVBL1 RXYLT1 S100A13 S100A6 SACM1L SACS SALL2 SCAND1 SCCPDH SCGB1D2 SCN2B SCN4A SCNN1B SCRN1 SDC1 SDHB SEC13 SEMA3C SEMA4D SERPINE1 SERTAD3 SGCB SH2B1 SHB SIRT4 SKIC2 SKIC8 SLAMF8 SLC11A2 SLC13A3 SLC15A3 SLC19A2 SLC24A2 SLC25A13 SLC25A15 SLC25A4 SLC25A46 SLC25A6 SLC28A3 SLC2A6 SLC35A1 SLC35B1 SLC35F2 SLC38A10 SLC38A2 SLC48A1 SLC6A8 SLC7A1 SLC7A10 SLC7A5 SLC8A2 SLCO2A1 SLIT3 SMARCA1 SMARCC1 SMARCD2 SMC3 SMC4 SMNDC1 SMYD5 SNAP91 SNX6 SNX7 SOCS7 SOX4 SPAG1 SPAG7 SPATA2 SPCS3 SPDEF SPHK2 SPIDR SPON2 SPP1 SPR SPRED2 SPSB1 SPTBN2 SQSTM1 SRSF4 SSBP3 SSPN ST7 STAG3 STAMBP STAT2 STK25 STK38 STK4 STMN1 STMN2 STS STT3A STUB1 STX4 STXBP1 SUPV3L1 SUV39H1 SUZ12 SYNCRIP SYNDIG1 SYNPO SYPL1 SZT2 TAP1 TARS1 TATDN2 TAX1BP3 TBC1D13 TBCCD1 TBP TBPL1 TBXAS1 TCEA2 TDP1 TENM3 TENT4A TERF2IP TES TESK1 TEX10 TFDP1 TFIP11 TFPI2 TFR2 TGFB3 THAP11 THOC5 THYN1 TIMELESS TIMM17B TIMM8A TIMM9 TIMP1 TIMP2 TIMP3 TIPIN TJP1 TKT TLCD3A TLE1 TLK2 TM9SF2 TM9SF3 TMCO1 TMED10 TMEM109 TMEM14A TMEM151B TMEM176A TMEM50A TMEM53 TMEM8B TMEM97 TNFRSF21 TNIP1 TNNI3 TNPO1 TNS3 TNS4 TOLLIP TOM1L1 TOMM34 TOMM70 TOP2A TOR1A TP53 TP53BP1 TP53BP2 TPD52L2 TPI1 TPM1 TPM4 TRAK2 TRAPPC3 TREM2 TRIB1 TRIB3 TRIM2 TRPS1 TSC2 TSC22D3 TSEN2 TSKS TSPAN3 TSPAN4 TSPAN6 TTC3 TTI1 TUBA1A TUBA4A TUBB6 TWF2 TXLNA TXNDC9 TXNRD1 TYMS UBE2A UBE2C UBE2L6 UBE2S UBE3C UBN1 UBTF UBXN1 UFSP2 UGDH UNC93A UQCRB URI1 USP13 USP14 USP22 USP7 VAC14 VAMP1 VAPB VASH1 VAT1 VDAC1 VEGFA VGLL4 VILL VIM VPS26C VPS28 VPS35 VPS45 WASHC4 WASHC5 WBP4 WDR26 WDTC1 WHRN WIPF2 XBP1 XPNPEP1 XPO7 YARS2 YBX3 YKT6 YME1L1 YPEL5 ZBBX ZBTB5 ZBTB7A ZC2HC1A ZC3H13 ZCCHC10 ZDHHC14 ZDHHC6 ZFP36 ZFP36L1 ZFPM2 ZFYVE26 ZHX2 ZMYM3 ZNF132 ZNF232 ZNF236 ZNF266 ZNF282 ZNF334 ZNF395 ZNF415 ZNF446 ZNF500 ZNF609 ZNF688 ZNF804A ZNHIT2

Column: Table1.XLSX-target_module_dn_symbol-Unnamed_3
Caption: Click here for additional data file
Genes (1327): A2M AARS1 ABCC5 ABCC6 ABCD1 ABCF2 ABCF3 ABHD4 ABL1 ACADVL ACAN ACAT2 ACBD3 ACE ACLY ACOT8 ACOT9 ACTR3 ADAM10 ADAM19 ADAMTS8 ADCY2 ADD3 ADGRB2 ADGRE5 ADGRF5 ADGRG1 ADH1C ADH5 ADI1 ADO AFF1 AGGF1 AGL AHNAK AIRIM AKAP5 AKAP7 AKR7A2 AKR7A3 AKT1 ALAS1 ALDH7A1 ALDOA ALKBH1 ALOX15B ALOXE3 AMDHD2 AMIGO2 ANGPTL2 ANKRD2 ANO10 ANXA1 ANXA2 ANXA4 ANXA7 ANXA9 AP3B1 AP5Z1 APEX1 APOBEC3C APOBR APP APPBP2 ARAP3 ARFIP2 ARG2 ARHGAP1 ARHGAP10 ARHGAP35 ARHGEF11 ARHGEF16 ARHGEF2 ARHGEF7 ARL2 ARMC9 ARNT2 ARPC1A ARPP19 ARRB2 ARSD ASCC3 ASH2L ASS1 ASXL1 ATF1 ATF5 ATF6 ATG5 ATMIN ATN1 ATP1B1 ATP2A3 ATP2C1 ATP5F1E ATP5IF1 ATP5MC3 ATP5PD ATP6V0B ATP6V1D ATPAF2 AUNIP AURKA AURKB B4GALT7 B4GAT1 BABAM1 BAD BAG2 BAG3 BBS9 BCCIP BCL11B BCL2L1 BCL7B BECN1 BEX4 BIRC5 BLCAP BLMH BLTP2 BLVRA BNIP3 BNIP3L BPHL BRD9 BSDC1 BUB1 C17orf75 C1QTNF1 C2CD5 CAB39 CACNA2D1 CACNB3 CALCOCO1 CALU CALY CAMSAP2 CANT1 CARF CASC3 CASK CASP3 CASP9 CASQ1 CAST CAT CAV1 CBX4 CBX5 CCDC177 CCDC85B CCDC86 CCK CCN1 CCN4 CCNA2 CCNB1 CCNB2 CCND3 CCNF CCNH CCNL1 CCP110 CCPG1 CCT2 CD320 CD44 CD5 CD55 CD59 CD68 CD72 CD9 CDC14A CDC20 CDC25A CDC25B CDC25C CDC34 CDC42 CDC42BPA CDC6 CDC7 CDCP1 CDH4 CDIP1 CDK1 CDK19 CDK2 CDK4 CDK5RAP1 CDK7 CDKN1A CEBPB CEBPD CEMIP2 CEND1 CENPF CEP164 CEP76 CFAP45 CHAC1 CHEK1 CHERP CHFR CHGA CHML CHMP4A CHMP5 CIAPIN1 CIC CIITA CILK1 CIRBP CKAP4 CLCN6 CLDN15 CLDN8 CLEC16A CLIC4 CLN3 CLN8 CLOCK CLPP CLSTN1 CLTB CLTC CMKLR1 CNDP2 CNP COA3 COASY COG2 COG4 COL4A1 COL5A3 COL8A2 COPB2 CORO2B COX11 COX17 COX8A CPE CPM CPNE1 CPNE3 CPNE6 CPTP CRABP2 CREBBP CRELD1 CRELD2 CRHBP CRK CRTAM CRTAP CRYZ CSF1 CSF1R CSF3 CSK CSNK1A1 CSNK2A2 CSPP1 CSRNP2 CSRP1 CTH CTLA4 CTNND1 CTSL CTSO CUL9 CXCL10 CXCR6 CYB561 CYCS CYP19A1 CYP51A1 CYTH1 CYTH4 DAG1 DBP DCHS1 DCLK2 DCN DCTD DCTN5 DCUN1D2 DDAH1 DDB2 DDIT4 DDR1 DDX21 DDX42 DDX47 DECR1 DEF6 DENND1B DENR DEPP1 DERA DESI2 DFFA DHDDS DIPK1A DLD DLG3 DLGAP5 DMAC2L DMXL1 DNAJA3 DNAJB1 DNAJB2 DNAJB4 DNAJB5 DNAJC11 DNM1L DNMT3A DOC2A DOCK3 DOCK9 DPH2 DPYSL2 DRAM1 DRAP1 DRG1 DTX3 DUSP1 DUSP10 DUSP14 DUSP3 DYNC2I1 DYNLT3 DYRK1B E2F3 EBI3 EBNA1BP2 EBP ECD ECH1 EDC4 EDN1 EED EEF1AKMT3 EEF1D EFCAB14 EFHD1 EGLN3 EHMT2 EIF2B2 EIF2S1 EIF3L EIF4A3 EIF4EBP1 EIF5 ELAC2 ELAVL1 ELAVL3 ELOVL6 ELP1 EMC1 ENOPH1 ENTPD6 ENTPD7 ENY2 EPB41L2 EPB41L3 EPB41L4A EPHB3 EPN2 EPN3 EPRS1 EPS15 ERBIN ERO1A ERO1B ESPL1 ESRRG ETFB ETV7 EXOC7 EXT1 EZH2 EZR F2RL1 FAM163A FAM169A FAM20B FARP1 FBXL6 FBXO2 FBXO21 FBXO7 FCER1G FCGR2B FDFT1 FDPS FEM1C FER FGR FIBP FILIP1L FKBP1A FKBP3 FKBP4 FKBPL FLAD1 FLI1 FLRT1 FN1 FN3KRP FOLR3 FOSL1 FOXJ3 FOXM1 FOXO3 FOXO4 FUT1 FUZ FZD9 G3BP1 GAB1 GABARAPL2 GABPB1 GABRA1 GABRD GABRG3 GAD2 GADD45A GALE GDAP1L1 GDF11 GDF15 GDPD3 GFPT1 GFUS GGA1 GGPS1 GGT5 GINS2 GJA1 GLOD4 GLT8D2 GLUD1 GM2A GMNN GMPR2 GNA11 GNAI2 GNAS GNB5 GNPDA1 GOLM1 GOLT1B GOT1 GPATCH2L GPC1 GPLD1 GPR132 GRB10 GRB7 GREM2 GRIA1 GRIK4 GRM5 GRN GRWD1 GSS GSTZ1 GTF2A2 GTF2E2 GTF2H4 GTPBP8 GTSE1 H2AJ H2AZ1 H2BC12 H2BC21 HACD3 HADH HBP1 HDAC2 HDLBP HELLS HLA-DPA1 HLX HMG20B HMGCR HMGCS1 HMGN5 HMGXB3 HMOX1 HNRNPU HOXA5 HOXB2 HOXB5 HOXD3 HPRT1 HPSE HSD17B10 HSPA2 HSPA4 HSPA8 HSPB1 HSPB8 HSPD1 HTATSF1 HYAL3 HYOU1 IARS2 ICAM1 ICE2 ICMT IDH3G IER3 IER5 IFNAR1 IFNGR2 IFRD2 IFT56 IGF2R IGFBP3 IL18R1 IL18RAP IL1B IL21R IL22RA1 ILK IMPDH1 IMPDH2 ING4 INPP1 INSIG1 INSR INTS3 INTS9 IPO9 IQGAP1 IRX4 ISYNA1 ITFG1 ITGA10 ITGA4 ITGAE ITGB1BP1 ITGB5 ITPKC IZUMO4 JADE2 JAG1 JAK1 JCAD JMJD6 KANK3 KANSL1L KAT6A KBTBD4 KCNB1 KCNH2 KCNH6 KCNK12 KCTD5 KDELR2 KDM2A KDM3A KDM5B KDM8 KEAP1 KHDC4 KIDINS220 KIF14 KIF18B KIF20A KIF2C KIFAP3 KIFBP KIRREL1 KLF3 KLHL20 KLHL21 KLHL3 KLRD1 KPNA2 KPNA5 KRT8 KTN1 L3MBTL1 LAP3 LBR LDAF1 LDB2 LDHB LDOC1 LETMD1 LGALS1 LGMN LIG1 LILRB5 LIMK1 LIMK2 LIN37 LIPA LIPE LMBRD1 LMO3 LPAR3 LPGAT1 LRP10 LRPAP1 LRRC41 LRRC8D LRRK1 LSM4 LSM5 LSM6 LSM7 LTBP1 LYPLA1 MAGEL2 MAK MAK16 MAN1A1 MAN2B1 MAP4K4 MAP7 MAPK11 MAPK1IP1L MAPK6 MAPK8IP2 MAPK9 MAPKAPK2 MAPRE2 MAST2 MAT2A MATK MBIP MBNL1 MCC MCM10 MCM2 MCM3 MCM6 MCOLN3 MCPH1 MCUR1 ME2 MED24 MED25 MED28 MEGF6 MELK MEST METTL9 MEX3C MFAP1 MIF MINDY2 MKI67 MKNK1 MLEC MLPH MMD MME MNAT1 MORC2 MORC3 MOSPD2 MPST MPZL1 MRNIP MRPL12 MRPL13 MRPL19 MRPL20 MRPL42 MRPS16 MRPS2 MRPS7 MRS2 MSH3 MT2A MTERF3 MTF2 MTFR1 MTHFD2 MTNAP1 MUS81 MVP MYBL2 MYC MYCBP MYD88 MYL9 MYO15B MYO1D N4BP1 NADSYN1 NAIP NAMPT NARF NCAPD2 NCAPG2 NCK2 NCOA3 NCOR1 NDC1 NDNF NDST3 NDUFA9 NDUFS1 NEIL1 NEK1 NELFCD NENF NEO1 NET1 NFE2L2 NFIL3 NFIX NFKB1 NFYA NHERF2 NIPAL3 NIPSNAP1 NIT1 NLE1 NMNAT2 NMT1 NOLC1 NOP16 NOP53 NOP56 NOSIP NOTCH1 NPC1 NPDC1 NPEPL1 NPTX2 NR2F6 NRAS NRBP1 NRIP1 NRTN NSD2 NSMAF NT5DC2 NUCB2 NUDC NUDCD3 NUDT13 NUDT9 NUP62 NUP85 NUP88 NUP93 NUPR1 NUSAP1 NVL OLFML1 OMG ORC1 ORC5 OS9 OSBPL10 OSBPL2 OTUB1 OTUB2 OXA1L OXLD1 OXSR1 PAFAH1B1 PAFAH1B3 PAFAH2 PAK1IP1 PAK4 PALM PAPOLG PAPSS2 PAQR4 PARP1 PARP2 PAWR PCBD1 PCCB PCGF3 PCK2 PCLAF PCM1 PCMT1 PCNA PCNX2 PDGFB PDHX PDIA6 PDLIM1 PDLIM7 PDS5A PEA15 PEBP1 PEG10 PEPD PFDN1 PFKL PFN1 PGAM1 PGAP1 PGM1 PGRMC1 PHB1 PHC3 PHGDH PHKA1 PHKB PHLDA1 PI4K2A PIAS4 PIGV PIK3C2B PIK3C2G PIK3CA PIK3R3 PIKFYVE PIN1 PIP4K2B PIP5K1C PLA2G15 PLA2G4A PLAGL1 PLBD1 PLCB3 PLCH2 PLEKHA5 PLEKHG6 PLEKHH3 PLEKHM1 PLEKHO1 PLEKHO2 PLIN2 PLK1 PLN PLOD3 PLS1 PLSCR1 PLTP PLXNA1 PMAIP1 PMM2 PMVK PNO1 PNP POLA1 POLM POLR2G POLR2I POLR2K POP4 PORCN PPA2 PPARA PPAT PPIE PPIH PPP1CB PPP1R16B PPP2CB PPP2R3C PPP2R5A PPP2R5E PPP6R2 PRAF2 PRCP PRDM4 PRG4 PRKACA PRKAG2 PRKCD PRMT2IP PROZ PRP4K PRPF4 PRR14 PRR16 PRR7 PRRX1 PRSS23 PRUNE2 PSMA4 PSMB10 PSMB5 PSMB9 PSMC3IP PSMD4 PSMD8 PSMD9 PSME1 PSME2 PSMG1 PSMG2 PTK2 PTK6 PTN PTPN1 PTPN12 PTPN4 PTPRF PTPRH PTPRK PTPRU PTTG1 PUDP PUF60 PURA PWP1 PXN PYCR1 PYGL QDPR QPRT RAB11FIP2 RAB36 RAB4B RABGAP1 RAC1 RAD51AP1 RAD9A RAE1 RAI14 RALB RAMP3 RAN RANBP10 RAPGEF5 RASA1 RBBP6 RBFOX2 RBM12B RBM34 RBM4 RBM6 RCBTB2 REEP5 REL RERE RFC2 RFPL2 RFTN1 RFX3 RGCC RGS12 RGS19 RHEB RHOA RHOBTB2 RING1 RMDN3 RND3 RNF19B RNH1 RNMT RNPS1 RPA1 RPA2 RPA3 RPIA RPL18 RPL22 RPL28 RPL36AL RPN1 RPP30 RPS4Y1 RPS6 RPS6KA1 RRAGA RRAGC RREB1 RRP1 RRP1B RRS1 RTN2 RUVBL1 RWDD2A RXRA RXYLT1 S100A13 S100A6 S100B S1PR5 SACM1L SART1 SCAMP5 SCARB1 SCARF1 SCCPDH SCGB1D2 SCGN SCP2 SCRN1 SDC1 SDHB SDHD SELENOT SEMA3A SEMA3C SEMA3F SEMA4C SENP6 SERBP1 SF3B4 SFPQ SGCB SGF29 SH2B1 SH2B3 SH2D3A SH3BGR SH3GL3 SH3YL1 SHB SIM1 SIRT2 SIRT5 SKIC2 SKIC8 SLC10A3 SLC12A6 SLC15A3 SLC17A5 SLC25A28 SLC25A4 SLC25A46 SLC25A6 SLC26A6 SLC2A6 SLC34A2 SLC35A1 SLC35B1 SLC35E2B SLC38A1 SLC38A7 SLC5A6 SLC8A1 SLC9A6 SMARCAL1 SMARCC1 SMARCD2 SMC1A SMC4 SMC6 SMG6 SMNDC1 SMS SNAI2 SNCG SNRNP25 SNX27 SNX6 SOS1 SOX18 SOX4 SPAG7 SPAG9 SPATA2L SPATA6 SPON2 SPR SPRED2 SPTLC2 SQOR SQSTM1 SRPX2 SS18 SSBP3 SSPN ST8SIA5 STAMBP STARD5 STAT3 STIMATE STK17B STK24 STK25 STMN1 STN1 STUB1 STX1A STX4 STXBP2 SUGP2 SUPT3H SUPV3L1 SURF2 SUZ12 SV2A SYDE1 SYNE3 SYNPO SYNRG SYPL1 TACC3 TADA3 TAGLN3 TAP2 TARBP1 TARDBP TBC1D17 TBC1D30 TBCB TBCC TBP TBPL1 TBR1 TCEA2 TCEAL4 TCF21 TCIRG1 TCTN3 TDP1 TENT4A TERF1 TERF2IP TES TET3 TFAP2A TFDP1 TFG TFPI2 TGFB1I1 TGFB3 TGFBI TGS1 THAP11 THOC6 THYN1 TIMELESS TIMM17B TIMM9 TIMP1 TINF2 TIPIN TIPRL TJAP1 TKT TLCD3A TLE1 TLK1 TLN2 TM4SF1 TM9SF2 TM9SF3 TMBIM6 TMC6 TMCO1 TMED10 TMED3 TMEM109 TMEM115 TMEM151B TMEM158 TMEM231 TMEM254 TMEM35A TMEM39A TMEM50A TMEM53 TMEM97 TMPO TNFRSF12A TNFRSF17 TNFRSF21 TNFSF15 TNIP1 TNKS TNMD TNNI3 TNNT1 TNS1 TOMM34 TOMM70 TOP2A TOPBP1 TOR1A TOX3 TP53BP1 TP53BP2 TPD52L2 TPI1 TPM1 TPRA1 TPX2 TRAK2 TRAM2 TRAP1 TRAPPC10 TRAPPC3 TRIB3 TRIM2 TRIM22 TRIM27 TRIM45 TRIM46 TRIM62 TRIM66 TRIT1 TRMT2A TRPC6 TSC1 TSC22D1 TSEN2 TSKU TSPAN15 TSPAN2 TSPAN3 TSPAN4 TSR3 TTC12 TTC9 TTK TUBA1A TUBB6 TUBG2 TWF2 TXLNA TXLNG TXNDC9 TXNRD1 TXNRD3 TYK2 TYMS TYROBP UBAC1 UBE2A UBE2C UBE2M UBE2Q1 UBE2S UBE3B UBE3C UBE4A UBL4A UBR7 UBXN2B UCK2 UCP3 UFM1 UGCG UGDH ULK1 UNC119 UNC13A UQCRB UQCRFS1 URB1 USP1 USP22 USP3 USP32 USP46 USP7 USP8 UVRAG VAMP1 VAMP8 VAPB VAT1 VDAC1 VEGFA VGLL4 VIL1 VPS13A VPS37C VRK1 WASHC3 WASHC4 WASHC5 WDR47 WDR62 WDTC1 WFS1 WIPF2 WLS WNT4 XBP1 XDH XPNPEP1 XYLT2 YBX3 YIPF4 YIPF6 YJU2B YKT6 YME1L1 ZBED8 ZBTB17 ZBTB48 ZDHHC6 ZFAND1 ZFP36 ZFP64 ZMYM3 ZNF117 ZNF174 ZNF184 ZNF202 ZNF215 ZNF222 ZNF232 ZNF254 ZNF274 ZNF277 ZNF281 ZNF343 ZNF354A ZNF395 ZNF451 ZNF460 ZNF510 ZNF557 ZNF7 ZNF74 ZNF76 ZNF787 ZNF79 ZSCAN31 ZSCAN9 ZWINT

Column: Table1.XLSX-target_module_dn_symbol-Unnamed_4
Caption: Click here for additional data file
Genes (1407): A2M AARS1 ABCC10 ABCF1 ABCF3 ABI3BP ACAD10 ACADM ACADVL ACAN ACAT1 ACAT2 ACD ACE ACKR4 ACLY ACOT9 ACTB ACTN3 ACTR3 ACTR5 ACVR1 ACVR2A ADAM10 ADAM19 ADAMTS5 ADAP2 ADARB2 ADCY6 ADD3 ADGRB1 ADGRE5 ADGRG1 ADH5 ADI1 ADM ADO ADRM1 AFG2B AGFG2 AGL AHCY AIMP2 AKR7A2 AKR7A3 AKT1 ALAS1 ALDH18A1 ALDH7A1 ALOX12 AMD1 AMDHD2 AMIGO2 AMOTL2 AMT ANAPC5 ANK3 ANP32E ANXA2 ANXA6 ANXA7 APAF1 APBB3 APOL1 AQP5 AREL1 ARFIP2 ARHGAP1 ARHGEF40 ARID4B ARL4C ARMCX3 ARNT2 ARPC4 ARPP19 ARSA ASF1B ASH2L ASRGL1 ASS1 ATF1 ATF5 ATF6 ATG3 ATMIN ATP1A3 ATP1B1 ATP2A3 ATP2C1 ATP5IF1 ATP5PD ATP6V0B ATP6V0E1 ATP6V1C1 ATP6V1D AURKA AVEN AVPI1 AXIN1 AZGP1 AZIN1 B4GAT1 BACE1 BACE2 BAD BAG3 BCAT2 BCL2L11 BCL2L14 BCL7B BECN1 BFSP1 BHLHE41 BICRA BID BIRC5 BLCAP BLK BLMH BLTP2 BLTP3B BMP2 BNIP3 BNIP3L BOP1 BRCC3 BRF1 BRINP1 BSDC1 BTAF1 BTG2 BTRC BUD23 C1QA C1orf159 C1orf50 C1orf54 C2CD3 C2CD5 CA2 CA6 CAAP1 CAB39 CABYR CALB2 CALCOCO1 CALU CALY CAMK2N1 CAMSAP2 CANT1 CAPN2 CARD10 CARF CARM1 CARMIL1 CARS1 CASC3 CASK CASP3 CASP5 CAST CAT CAV1 CBFB CBR1 CBX7 CCDC85B CCDC86 CCHCR1 CCN5 CCNA2 CCNB1 CCNB2 CCND1 CCND3 CCNF CCNI CCR5 CCT3 CCT6A CD160 CD1D CD248 CD2AP CD300A CD300C CD320 CD58 CDADC1 CDC20 CDC23 CDC25A CDC25B CDC7 CDCA8 CDH13 CDH8 CDK1 CDK18 CDK19 CDK4 CDK7 CDK8 CDKN1A CDKN1B CDO1 CEBPB CEBPD CELF1 CELF3 CEMIP2 CENPM CEP104 CEP170 CEPT1 CETN2 CETN3 CFAP410 CGGBP1 CGRRF1 CHAC1 CHEK2 CHERP CHIC2 CHKB CHMP4A CHMP6 CHPF CIAPIN1 CIRBP CKAP4 CLCA2 CLCN4 CLDN5 CLIC4 CLSTN1 CLTA CLTB CLTC CLUH CMA1 CNDP2 CNGA1 CNKSR1 CNNM2 CNNM4 CNR2 COA1 COASY COG2 COG4 COL4A2 COL8A2 COMMD4 COPB2 COPE COPS4 COPS7A COPS7B COQ3 COQ6 COTL1 COX6B1 COX8A COXFA4L2 CPE CPM CPNE3 CPOX CPSF1 CRABP1 CRB1 CREG1 CRK CRTAP CRTC1 CRYZ CSAD CSE1L CSK CSNK1A1 CSNK1E CSNK2A1 CSNK2A2 CSRP1 CTCF CTF1 CTNNBIP1 CTNND1 CTSD CTSL CTSS CUEDC1 CUL7 CXCL12 CXCL6 CXCR4 CYBC1 CYC1 CYCS CYP19A1 CYP2R1 CYP39A1 CYP46A1 CYP4F11 CYTH4 CYTIP DAAM1 DAG1 DBF4 DBT DCPH1 DCTD DDAH1 DDIT4 DDX1 DDX25 DDX47 DECR1 DENND1B DERA DESI2 DFFA DGUOK DHRS7 DIP2C DIPK1A DLD DNAAF11 DNAI4 DNAI7 DNAJA3 DNAJB1 DNAJB14 DNAJB6 DNAJC9 DNALI1 DNM1L DNMT3A DNTTIP2 DPH2 DPYSL2 DRAP1 DSE DUSP14 DUSP3 DUSP4 DUSP6 DYNC1I2 DYNLT3 EAPP EBNA1BP2 EBP ECD ECHS1 EDEM1 EDF1 EDN1 EFCAB14 EGFL6 EGR4 EHD4 EHF EHHADH EIF2AK1 EIF3B EIF3L EIF4EBP1 EIF5 ELAC2 ELAVL1 ELF1 ELF2 ELF4 ELOVL2 ELOVL5 ELOVL6 EMC7 EMSY ENOPH1 ENTPD1 ENTR1 EPB41L2 EPHA2 EPN3 EPRS1 EPS15L1 ERBB2 ERG ERLIN2 ERO1A ERP44 ESD ESM1 ETFB ETS2 ETV6 EXOSC4 EXT1 EXTL2 EZH2 FABP5 FAHD2A FAM111A FAM193A FAM20B FANCG FARSA FASN FBLN1 FBXL4 FBXO21 FBXO42 FBXO7 FCER1A FCER1G FCN1 FDFT1 FEN1 FERRY3 FFAR3 FGD1 FHL2 FILIP1L FIS1 FKBP15 FKBP1A FKBP3 FKBP4 FKBP9 FKRP FLRT2 FLT1 FMO4 FOSL1 FOXA1 FOXF2 FOXJ3 FOXM1 FOXO3 FRMPD1 FRS2 FRS3 FUT1 FXYD6 FXYD7 FZD3 FZD6 FZD9 G3BP1 G6PC3 GAA GAB2 GABPB1 GABRA5 GABRG3 GADD45A GALE GAS6 GCKR GDF15 GET1 GFPT1 GFUS GID4 GINS2 GJA1 GJA5 GLI3 GLOD4 GLRX GLT8D1 GMPPA GMPR GNA11 GNAI2 GNAL GNAS GNB5 GNG4 GNLY GNPAT GNPDA1 GPATCH2 GPATCH2L GPATCH3 GPC1 GPD1L GPI GPR153 GPR162 GPR176 GPR4 GPRASP1 GRAMD2B GRB7 GREB1L GREM2 GRIK1 GRK5 GRN GRPEL1 GRWD1 GSDMB GSDMD GSS GSTP1 GSTZ1 GTF2A2 GTF2E2 GTF3C3 GTPBP8 GTSE1 GUSB H2AC13 H2AC6 H2AZ1 H2BC12 H2BC21 HACD3 HADH HAT1 HAUS4 HAX1 HBP1 HDAC2 HDAC6 HDAC9 HDC HDLBP HEATR1 HGS HIRIP3 HLTF HLX HMG20B HMGCR HMGCS1 HMOX1 HNRNPA3 HNRNPK HOMER3 HOPX HOXA10 HOXA5 HOXA6 HOXC4 HPN HRC HS3ST2 HSD17B10 HSDL2 HSP90AA1 HSPA14 HSPA4 HSPA8 HSPB1 HSPD1 HTATSF1 HTRA1 HYAL1 HYI IARS2 ICMT IER3 IFNAR1 IFRD2 IGBP1 IGF1R IGF2R IGFBP3 IKBKE IL13RA2 IL18RAP IL1A IL23A IL36RN ILF2 ILK ILRUN IMPDH2 INAVA INPP1 INPP5K INTS1 INTS3 IQCE IQSEC2 IRF6 IRX4 ITGA8 ITGAE ITGAL ITGB1 ITGB1BP1 ITGB5 ITGB7 ITIH3 ITPR3 JCAD JMJD6 JPH2 JPT1 JUN KAT6A KAZALD1 KCNK3 KCNMA1 KCNQ2 KCNS3 KCTD5 KDELR2 KDM2A KDM3A KDM4B KDM4C KDM5B KDM6A KDM8 KEAP1 KHDC4 KHNYN KIF15 KIF16B KIF20A KIF2C KIF4A KIF5B KIFBP KLHDC2 KLHDC3 KLHDC4 KLHL20 KLHL24 KLHL4 KRT18 KRT31 KRT8 KTN1 LACTB2 LAGE3 LAMC3 LAP3 LAPTM5 LARP4B LBR LCK LCOR LEMD3 LEPR LGALS1 LIG1 LIMK2 LIPA LMNB2 LMO3 LONP1 LOXL1 LPGAT1 LRP10 LRPAP1 LRRC41 LSM4 LSM5 LYPLA1 LYRM1 LZTS3 MACF1 MADCAM1 MAGI2 MAK16 MALT1 MAN2B1 MAN2B2 MAN2C1 MANEA MAP1LC3B MAP2K5 MAP3K3 MAP3K4 MAP3K7 MAP3K7CL MAP4K4 MAPK1IP1L MAPK3 MAPK8IP2 MAPK9 MAPKAPK2 MAPKAPK5 MAPKBP1 MARK3 MAST2 MAST3 MAU2 MAX MBNL1 MBOAT7 MBTD1 MBTPS1 MCM10 MCM2 MCM3 MCM7 MCMBP MCOLN3 MEAF6 MEAK7 MEGF6 MEST METTL1 METTL25B MFN2 MGAT3 MICAL2 MICALL1 MICU1 MID2 MIER2 MIF MINAR1 MINK1 MKI67 MKLN1 MKRN2 MLEC MMACHC MNT MOCS1 MORC2 MOXD1 MPC2 MPPE1 MPZL1 MRM1 MRPL12 MRPL13 MRPL17 MRPL19 MRPL28 MRPL46 MRPS12 MRPS16 MRPS2 MRPS7 MSH6 MSL2 MSMO1 MSR1 MT1X MTERF3 MTFR1 MTHFD2 MTM1 MTREX MVP MYC MYCBP MYF5 MYL4 MYNN MYO10 MYOM1 MYOM2 MZF1 MZT2A N4BP1 N4BP2L1 N4BP3 NAALAD2 NCAPD3 NCAPG NCAPH NCK2 NCOA3 NDC1 NDRG1 NDUFA5 NDUFA6 NDUFAB1 NDUFB8 NELFCD NELL2 NENF NET1 NEUROD6 NF1 NFIB NFKB2 NFU1 NGFR NGRN NIPBL NIPSNAP1 NIT1 NKIRAS2 NLE1 NMT1 NNT NOLC1 NOSIP NOTCH4 NOX4 NPC1 NPC2 NPDC1 NPEPL1 NPHP4 NPIPB3 NPTX2 NR2F6 NR3C1 NR3C2 NRAS NRCAM NRDE2 NRIP1 NSMAF NTSR2 NUAK1 NUCB2 NUDC NUDCD3 NUDT9 NUFIP1 NUP37 NUP43 NUP62CL NUP85 NUP88 NUP93 NUSAP1 NVL NXF3 NXN OARD1 OGA OIP5 OS9 OSBPL10 OSBPL2 OSGEP OVOL1 OXA1L OXSR1 P4HA1 PAFAH1B1 PAFAH1B3 PAFAH2 PAICS PAK4 PALM PAN2 PAPSS2 PAQR4 PARK7 PARM1 PARN PARP1 PARP2 PARVA PCBD1 PCCB PCDHA9 PCGF1 PCGF3 PCK2 PCM1 PCMT1 PCNA PCSK7 PCYOX1L PDE1B PDE6B PDGFC PDGFD PDHB PDHX PDIA2 PDIA5 PDS5A PDXK PEA15 PEG10 PEX11B PEX14 PEX5L PFKP PFN1 PGAM1 PGRMC1 PHB1 PHC1 PHF21A PHF24 PHF3 PHF7 PHGDH PHKB PHLDA1 PIAS4 PIGN PIGQ PIK3C3 PIN1 PIP4K2B PKD1 PLA2G15 PLA2G3 PLA2G4A PLA2G7 PLAAT3 PLAU PLCXD1 PLEKHA5 PLEKHB2 PLEKHG3 PLEKHM1 PLIN2 PLK1 PLLP PLOD3 PLS1 PLSCR3 PMF1 PMM2 PNKP PNMT PNP POLDIP3 POLM POLR2A POLR2I POLR2K POLR2L POLR3C POP4 POU3F1 PPA2 PPARA PPIB PPIC PPIE PPM1F PPM1G PPP1CA PPP1R12B PPP2R3C PPP2R5A PPP2R5E PPP6R2 PRAF2 PRCP PRDM4 PRKACA PRKAG1 PRKAG2 PRKCG PRMT1 PRMT5 PRMT7 PROS1 PRPF4 PRPF8 PRR13 PRR7 PRSS23 PSIP1 PSMB3 PSMB5 PSMB8 PSMB9 PSMD10 PSMD2 PSMD4 PSMD9 PSME1 PSME2 PSMG1 PSMG2 PSRC1 PTCD2 PTP4A3 PTPN1 PTPN12 PTPRB PTPRF PTPRK PUF60 PWP1 PXDC1 PXMP2 PXN PYCR1 PYGL PYGM RAB11FIP2 RAB15 RAB1B RAB36 RAB5C RAB5IF RAB6A RAB8B RAE1 RAI14 RALA RALGPS1 RALY RAN RANBP1 RANBP10 RAP2B RBM15 RBM23 RBM25 RBM34 RBM8A RCHY1 RCN3 RCOR1 RECQL REEP5 REM1 REPS2 RFC2 RFC4 RFC5 RFTN1 RGCC RGP1 RGS10 RGS20 RHEB RHOA RHOT2 RIPK1 RIPK4 RMDN3 RNASEH2A RND3 RNF122 RNF167 RNF25 RNH1 RNMT RNPS1 RPA1 RPIA RPL18 RPL22 RPL27 RPN1 RPS4Y1 RPS6KA1 RPS6KB2 RRAGA RRP1B RTCA RTN2 RTRAF RUFY1 RUNDC3B RUNX1T1 RUNX2 RUVBL1 RXRB RXYLT1 RYBP S100A13 S100A4 S100A6 SACM1L SAR1B SCAMP5 SCAPER SCARB1 SCARF1 SCCPDH SCGB1D2 SCNM1 SCNN1D SCRN1 SDC1 SDHA SDHB SEC23IP SEC63 SEH1L SEMA3B SEMA3C SEMA5A SENP6 SERPINB3 SERPINB5 SERTAD3 SETMAR SFN SFPQ SGCG SH2D2A SH2D3A SH3BP2 SH3GL1 SH3PXD2A SHB SIRPA SKIC2 SKIC8 SKP1 SLC12A9 SLC14A2 SLC16A2 SLC22A17 SLC24A1 SLC25A28 SLC25A3 SLC25A32 SLC25A6 SLC26A4 SLC27A6 SLC2A3 SLC2A6 SLC35A1 SLC35A3 SLC35B1 SLC35F2 SLC38A1 SLC44A1 SLC50A1 SLC52A1 SLC6A8 SLC7A1 SLC8B1 SLC9A8 SMARCA4 SMARCAL1 SMARCC1 SMARCD1 SMARCD2 SMC4 SMG1 SMNDC1 SMUG1 SMURF2 SNAI2 SNAPC1 SNED1 SNRPA1 SNRPD3 SNTA1 SNX13 SNX6 SNX7 SORBS3 SOX4 SOX5 SP4 SPAG7 SPARCL1 SPI1 SPIDR SPOCK3 SPON2 SPR SPRED2 SPTLC2 SPTSSA SQOR SQSTM1 SREBF2 SRP54 SRP72 SRPRB SRR SST ST7 ST8SIA4 STAMBP STAT3 STAT6 STIM1 STK25 STK4 STMN1 STUB1 STX4 SUPT5H SUPV3L1 SUV39H1 SUZ12 SV2A SYN1 SYNCRIP SYPL1 SYT17 TACC3 TAF13 TAF1B TAF4B TAF6L TARBP1 TARS2 TBC1D13 TBC1D5 TBK1 TBP TBPL1 TCEA2 TCEAL4 TCF3 TCF7 TCP11L1 TEAD3 TECR TENT4A TERF2IP TES TESK1 TFAP2A TFB2M TFDP1 TFE3 TFEB TFPI2 TGFB3 TGFBR2 THAP11 THBS2 THOP1 THTPA TIMELESS TIMM17B TIMM44 TIMM9 TIMP1 TIMP2 TIPIN TJP3 TK1 TLCD3A TLE1 TLN1 TM4SF1 TM9SF2 TM9SF3 TMCC2 TMCO1 TMED10 TMEM109 TMEM127 TMEM151B TMEM158 TMEM267 TMEM50A TMEM97 TMLHE TMPRSS4 TMX1 TNFRSF11A TNFRSF21 TNIP1 TNS3 TNXB TOB2 TOMM34 TOMM70 TOP2A TOR1A TP53 TP53BP1 TP53BP2 TP63 TPCN1 TPI1 TPP1 TPT1 TPX2 TRAK2 TRAM2 TRAP1 TRAPPC3 TREM2 TRIB1 TRIB3 TRIM28 TRIM31 TRIM33 TRIM45 TRIM52 TRMT1 TRMT61A TSC1 TSC22D3 TSG101 TSN TSPAN3 TSPAN4 TSPAN6 TSPOAP1 TTF2 TTI1 TUBA1A TUBB6 TUBG1 TUBGCP4 TUBGCP5 TUT4 TWF2 TXLNA TXN TXNDC9 TXNRD1 TYMP TYMS UAP1L1 UBA2 UBAC1 UBE2A UBE2B UBE2C UBE2D4 UBE2L6 UBE2V2 UBE3C UBFD1 UBL4A UBL5 UCN UFM1 UGCG UGDH UMPS UNC50 UNC5C UQCRB UQCRFS1 USP1 USP22 USP25 USP27X USP47 USP7 USPL1 UTP25 UTP3 UVRAG VAMP5 VAPB VAT1 VAV2 VDAC1 VDAC2 VEGFA VGLL4 VIL1 VIM VPS9D1 VRK1 WASHC4 WASHC5 WDR25 WDR45B WDR73 WDR77 WDTC1 WIPF2 WLS WRN WWP2 XBP1 XPO1 XPO6 YBX3 YJU2 YKT6 YME1L1 ZBTB16 ZBTB22 ZBTB38 ZCCHC10 ZCCHC8 ZDHHC11 ZDHHC6 ZEB1 ZFP36 ZFR2 ZNF140 ZNF189 ZNF219 ZNF224 ZNF235 ZNF24 ZNF274 ZNF280D ZNF354A ZNF395 ZNF451 ZNF500 ZNF506 ZNF580 ZNF593 ZNF609 ZNF623 ZNF671 ZNF839 ZZZ3
